Paper: PMC10762008
Source: Rummagene, which extracts columns of genes from supplementary tables. Genes are given as human symbols even where the study used another organism, and not in the table's order.

Column: 41598_2023_49954_MOESM1_ESM.docx-1-gene
Caption: The research process is illustrated in Fig. **S1**  Supplementary Information
Genes (212): ACACB ACSM5 ADAMTSL3 AEN AFF2 AGXT2 AK5 AKAP14 AMPD1 ANTXR2 APBA1 AQP6 ART1 ASB9 ATAD3A BACH2 BHMT2 C16orf96 CCDC158 CCL8 CCNE1 CCT6A CD200R1 CD79A CDC25B CDT1 CENPH CENPI CENPW CES3 CGREF1 CHRNA5 CHST4 CIMIP2A CLDN18 CLIC5 CORO2B CPM CTLA4 CXCL13 DCAF13 DCN DDIT4 DDN DHRS11 DIXDC1 DNMT1 DPP7 DTNB EBI3 EGFL6 EMILIN3 ENGASE EVI2B F7 FAM124A FAM163B FAM186A FAM186B FANCG FBXW10B FBXW12 FMO3 FOSB FOXP4 GAPT GDPD3 GINS1 GPR15 GPR88 GRAMD1A H2AC20 H2AC4 H3C2 H3C6 H4C1 HCAR3 HCN1 HM13 HS3ST3A1 HS6ST2 HSP90AB1 HSPB7 IFI44 IGSF9 IL1RAP IL2 INHBC IQGAP2 ITGB8 KCNMB2 KCTD19 KICS2 KIF18A KLF1 KLHL10 KRT222 KRT83 LAX1 LIPH LIX1 LMOD1 LPCAT3 LRRC7 LSM7 LYPD3 MAP2 MAS1L MMD2 MPZ MROH2B MSX1 MYPN NCAPH NECAB2 NKRF NOB1 NOP16 NSMF NTN1 NUP43 NUTF2 NXT1 OBP2A OLFM1 P4HA3 PDE5A PDZK1 PELI2 PF4 PFDN2 PGLYRP4 PHGDH PKIB PLEKHO1 PLSCR4 PNPLA1 POLE2 POLR1B POLR1D POU4F1 PRKG2 PRMT3 PROX1 RAB37 RAB9B REG3A RETNLB RFWD3 RNF32 RPL36A RPS21 RRM2 RRP1 RRP12 RUVBL2 SCN11A SCN2B SEC14L6 SEMA3D SERPINA4 SERPINE2 SERPINE3 SH2D2A SIAE SKA1 SLC25A23 SLC39A5 SLC3A2 SLC46A3 SLC52A2 SLC6A1 SLC7A11 SLC8A3 SLCO1C1 SMYD2 SND1 SNX10 SPATA21 SPHKAP SQLE SRRM5 ST6GALNAC3 STK3 STK32C STMN3 STMN4 SULF1 SYT5 TAGLN TCEA3 TGIF1 TMEM41A TMEM97 TMPRSS3 TNFRSF17 TNFSF10 TNXB TSACC TTLL2 TWIST2 UCHL1 UGDH URB2 WFDC1 WFDC3 WNT9A XPOT YARS1 ZEB1 ZNF280A ZNF697
